Paper: PMC10576154
Gene lists read by software from the paper's tables and supplementary files (Rummagene). Names were converted to human gene symbols, whatever the organism studied; row order is not kept.

Column: lctt-14-79.nxml--Gene
Caption: by DNA-based next-generation sequencing (NGS) 551-gene panel (Simceredx) based on the punctured lung tissue (**Table 1**)  All Detected Variants in the Patient’s Punctured Lung Tissue (July 2021)EGFRARAFERBB4DNMT3APIGRSTAT5BCDK8BTG2BTG1RARA
Genes (10): EGFR, ERBB4, STAT5B, DNMT3A, PIGR, RARA, BTG1, ARAF, BTG2, CDK8
